Paper: PMC12697906
Gene lists read by software from the paper's tables and supplementary files (Rummagene). Names were converted to human gene symbols, whatever the organism studied; row order is not kept.

Column: ADVS-12-e02786-s002.xlsx-Supplementary_table_1-Gene_name
Genes (95): EZH2 PRDM11 JARID2 SETDB1 SETD2 CARM1 RIOX1 KDM3A EZH1 KDM1B KMT2A KDM3B SMYD4 KMT2E VCPKMT KDM4B KDM8 SMYD3 KDM6A PRMT7 EHMT1 KDM6B PRMT9 PRMT2 ETFBKMT KDM2B SUV39H2 SMYD5 PRDM12 MECOM PRDM14 RIOX2 PRMT5 JMJD6 FBL PCMT1 SETD1B SETMAR UTY SETD4 HEMK2 PRMT6 PRDM2 NSD3 PRDM7 KDM4C KDM1A PRDM16 JMJD1C KDM5C PRMT1 SMYD1 EHMT2 SETD1A SETD7 KDM5A ASH1L DOT1L PRDM15 NSD2 METTL21C NSD1 PRDM1 PRMT3 EEF2KMT KMT2C KDM5B PRDM13 CAMKMT KDM7A PHF2 KMT5B PRDM4 SETD5 SUV39H1 KDM4A KDM4D PRMT8 KDM5D KDM2A SMYD2 SETD6 PRDM8 KDM4E PHF8 PRDM5 PRDM6 SETD3 METTL22 KMT5A PRDM10 KMT5C SETDB2 METTL21A PRDM9

Column: ADVS-12-e02786-s002.xlsx-Supplementary_table_6-Gene_name
Genes (17): ACTB EXO1 ABCC5 ABCG2 BRCA1 MRE11 ATR RAD17 ABCE1 ABCB10 ABCB1 RAD51AP1 WRN ABCC1 ABCC2 BARD1 PALB2
